Paper: PMC5574087
Gene lists read by software from the paper's tables and supplementary files (Rummagene). Names were converted to human gene symbols, whatever the organism studied; row order is not kept.

Column: 13287_2017_582_MOESM5_ESM.xlsx-Enriched_in_TAF-MSCs-Symbol
Caption: between TAF-MSCs and a non-MSC (cord blood-derived endothelial cells (CB-Endo)) were performed (Additional file **5**)  Showing the list of differentially expressed genes between TAF-MSCs and CB-Endo cells. TAF-MSCs term amniotic fluid-derived MSCs, CB-Endo cells cord blood-derived endothelial cells. (XLSX 4454 kb)
Genes (2140): AACS AADAT AASDH AASS ABAT ABCC3 ABCC4 ABCD3 ABHD11 ABHD12 ABHD14A ABHD14A-ACY1 ABHD15 ABHD3 ABI2 ABI3BP ABTB3 ACAD10 ACAD11 ACADVL ACBD3 ACLY ACO1 ACOT2 ACP6 ACSL1 ACSL3 ACSS3 ACTA2 ACTBL2 ACTN1 ACTN4 ACTR3C ACVR1 ADAM12 ADAM19 ADAM9 ADAMTS3 ADAMTS5 ADAMTSL5 ADAT1 ADCK1 ADCY7 ADGRB2 ADGRG7 ADH5 AEBP1 AFAP1L2 AFF3 AGA AGAP1 AGAP4 AGAP5 AGAP6 AGAP9 AGGF1 AGPAT4 AGRN AHCYL1 AHNAK AHR AHSP AIDA AIFM1 AIG1 AK5 AKAP11 AKAP9 AKR1C1 AKT2 ALCAM ALDH18A1 ALDH1B1 ALDH3B1 ALDH5A1 ALDH6A1 ALDH7A1 ALDH9A1 ALDOC ALG11 ALG8 ALG9 ALKBH2 ALMS1 ALOX5AP ALPK1 ALPK2 AMACR AMIGO2 AMMECR1 AMOT AMPD2 AMPD3 AMZ2 ANAPC11 ANAPC16 ANGPTL4 ANK2 ANKAR ANKIB1 ANKLE2 ANKMY2 ANKRA2 ANKRD13A ANKRD30B ANKRD42 ANKRD52 ANKS6 ANOS1 ANTXR1 ANTXR2 AOPEP AOX1 AP1G2 AP1S3 AP2M1 AP3S2 AP4E1 AP4M1 APBB1IP APCDD1L APEH APLF APMAP APOBEC3B APOBEC3C APOBEC3F APOBEC3G APOL6 APOO APPL2 AREG AREL1 ARF6 ARFGAP1 ARFGAP3 ARFIP1 ARHGAP1 ARHGAP32 ARHGAP40 ARHGAP42 ARHGAP5 ARHGEF10 ARHGEF18 ARHGEF26 ARHGEF35 ARHGEF40 ARHGEF5 ARID3A ARID5B ARIH2 ARL13B ARL3 ARL4C ARL4D ARMC8 ARMC9 ARNT2 ARRDC4 ARSB ARSD ARSK ARSL ARV1 AS3MT ASAH1 ASAH2 ASB1 ASB13 ASNS ASPH ATAD1 ATG10 ATIC ATL1 ATM ATP10A ATP10D ATP2C1 ATP6V1D ATRAID ATXN1 ATXN10 AURKAIP1 AUTS2 AVEN AZIN1 B3GALT5 B3GNT5 B4GALT4 BABAM2 BAG2 BAIAP2 BAIAP2L1 BBOF1 BBS4 BBS7 BBS9 BBX BCL2L13 BCL3 BDH1 BDH2 BDNF BEND6 BET1 BHLHE41 BHMT2 BICC1 BICD1 BIN1 BIRC3 BIVM BLID BLVRA BLZF1 BMAL1 BMERB1 BMI1 BMP1 BMPER BMPR1A BNC1 BNC2 BOD1L1 BOLA3 BPHL BRWD1 BSCL2 BST1 BTAF1 BTBD8 BTN3A1 C11orf24 C12orf56 C12orf75 C18orf32 C19orf12 C19orf33 C19orf73 C3orf38 C5orf15 C6orf120 C6orf132 C6orf62 C9orf40 CA12 CA5B CABYR CACNB1 CADM1 CALD1 CALM2 CAMK2N1 CAND1 CAP1 CAP2 CAPG CAPN3 CAPNS1 CAPRIN2 CAPZB CARF CARHSP1 CARMIL1 CARS2 CASK CAST CASTOR2 CAT CATSPERT CBLN3 CBR1 CBS CCBE1 CCDC122 CCDC125 CCDC134 CCDC14 CCDC32 CCDC74B CCDC8 CCDC80 CCDC88A CCDC91 CCDC92 CCND2 CCNL2 CCNQ CD151 CD24 CD276 CD44 CDC14B CDC37L1 CDC42EP4 CDC42SE1 CDCP1 CDH11 CDH2 CDH6 CDHR1 CDIN1 CDK14 CDK16 CDK19 CDK5 CDK6 CDKL5 CDKN2A CDKN2B CEBPD CELSR1 CENATAC CENPH CENPV CEP44 CEP70 CEP85L CERCAM CERS5 CES2 CETN2 CETN3 CFAP119 CFAP68 CFAP97 CFH CFHR1 CFL1 CGB5 CGB7 CHCHD5 CHCHD6 CHD2 CHD4 CHD6 CHMP4C CHPF CHPT1 CHRDL1 CHST2 CHURC1 CIB1 CIB2 CIBAR1 CLASP1 CLCF1 CLDN1 CLDN10 CLDN12 CLDN2 CLDN4 CLEC18C CLEC2D CLEC4E CLHC1 CLIC1 CLIP3 CLK4 CLMP CLN5 CLSTN1 CLSTN2 CLTCL1 CLVS2 CMKLR1 CMKLR2 CMTM3 CMTM4 CNDP2 CNEP1R1 CNIH3 CNN1 CNN2 CNN3 CNOT12 COA1 COG6 COG7 COL12A1 COL1A1 COL1A2 COL4A1 COL4A2 COL4A5 COL5A2 COL6A1 COL6A3 COL7A1 COL8A1 COMMD2 COMMD3 COMMD8 COMT COPB2 COQ3 COQ8B CORO1C COTL1 COX10 COX16 COX17 COX18 COX8A CPA4 CPD CPE CPED1 CPNE7 CPQ CPSF3 CPT2 CPXM1 CREB3L1 CRIPT CRISPLD2 CRLS1 CRYZ CSNK1D CSRNP3 CSRP2 CST3 CSTPP1 CTF1 CTSO CUEDC1 CUTA CXXC5 CXorf38 CYB5A CYBA CYGB CYP1B1 CYP27A1 CYP4V2 CYREN CYTH3 DACT1 DALRD3 DARS1 DCAF4 DCAF6 DCBLD1 DCBLD2 DCDC2 DCLK2 DCN DCTN4 DCUN1D1 DDIT4 DDR1 DDX27 DENND1B DENND2B DENND2C DENND2D DENND5B DEPDC4 DEPDC7 DERL2 DEXI DGKI DHRS1 DHRS4 DHRS4L2 DHRS7 DHTKD1 DHX36 DIP2C DIPK1A DIRAS3 DISP1 DLG3 DLG5 DLST DMXL2 DNAAF2 DNAH14 DNAJB1 DNAJB6 DNAJC15 DNAJC22 DNAJC27 DNALI1 DNER DNM1 DOCK2 DOCK5 DOCK7 DOK1 DOK4 DPF1 DPH5 DPH6 DPP4 DPY19L2 DPYSL3 DRAM2 DRAP1 DRC9 DRP2 DSC2 DSC3 DSCC1 DSE DSEL DSG2 DSP DST DSTN DSTYK DTD1 DTX3L DUSP1 DUSP10 DUSP3 DVL1 DVL3 DYNC1LI2 DYNC2H1 DYNC2LI1 DYNLT3 DZIP1 DZIP1L DZIP3 E2F5 ECHDC1 ECM1 EDA2R EDIL3 EDNRA EDRF1 EEIG2 EEPD1 EFCAB13 EFEMP2 EFHD1 EGFR EHBP1 EHHADH EID1 EIF2AK1 EIF2AK3 EIF2S3 EIF3M EIF4H ELF3 ELFN2 ELMOD2 ELOB ELOF1 ELOVL4 ELOVL5 ELOVL6 ELP1 EMB EME1 EML4 EMP3 EMX2 ENAH ENDOD1 ENOSF1 ENPEP ENPP1 ENTPD4 EPB41L5 EPCAM EPDR1 EPHX1 EPHX2 EPM2AIP1 EPS8 EPS8L2 ERAP1 ERAP2 ERBB2 ERCC1 ERCC5 ERCC6L2 EREG ERFE ERGIC1 ERGIC2 ERI2 ERLIN2 ERO1A ERRFI1 ERVMER34-1 ETV1 EVC EXOSC4 EXPH5 EXT2 EZR F3 FADS1 FAH FAM114A1 FAM117B FAM13A FAM149A FAM156A FAM156B FAM169A FAM177A1 FAM199X FAM20C FAM227A FAM229B FAM86B1 FARP1 FAS FASN FAT1 FAXC FBLN1 FBN1 FBXL4 FBXO16 FBXO17 FBXO25 FBXO30 FBXO36 FBXO8 FBXO9 FER FERMT1 FERMT2 FGB FGD1 FGF1 FGF2 FH FHIT FHL2 FHOD3 FILIP1L FKBP5 FKBP9 FKTN FLNA FLNC FLRT3 FLYWCH2 FMNL1 FN1 FOXO3 FOXRED1 FRAS1 FRK FRMD3 FRMD6 FRS2 FSTL3 FTO FTSJ1 FUCA1 FUT3 FXR2 FXYD2 FYTTD1 FZD2 FZD7 GABPB2 GAL3ST1 GALC GALE GALNT10 GALNT14 GALNT2 GALNT3 GALNT5 GAS6 GATAD1 GBP1 GBP3 GCC2 GCN1 GCSH GDAP2 GDF11 GDF6 GDI2 GEM GGPS1 GGT7 GK5 GLG1 GLI2 GLIPR1 GLIPR2 GLIS1 GLIS3 GLRB GLRX GLS GLT8D2 GLYATL2 GMFB GNAI1 GNB5 GNE GNG10 GNPDA2 GOLGA8B GOLGB1 GOLIM4 GOLM2 GOLT1B GOPC GOT1 GPAA1 GPAT4 GPATCH2 GPC1 GPC4 GPC6 GPHN GPR107 GPR135 GPR137B GPR155 GPR39 GPR52 GPR63 GPR85 GPRC5C GPS1 GRAMD2B GREM1 GRIA3 GRIP1 GRK3 GRSF1 GSDME GSE1 GSKIP GSTA4 GSTM1 GSTM2 GSTM4 GSTO2 GSTP1 GSTT1 GTF2A1 GTF2B GTF2H2 GTF2H2C_2 GTF2H3 GTF2IRD1 GTF2IRD2 GTF3C6 GTPBP10 GTPBP2 GUCY1B1 GULP1 GXYLT2 GYPC H2BC18 H3-5 HACD1 HADH HARS1 HAS2 HAVCR1 HDAC11 HDAC3 HDAC8 HDDC2 HDHD2 HEATR6 HEMK1 HERC6 HHAT HIBADH HIF1A HIF1AN HIGD1A HINT2 HIP1 HIPK2 HIVEP3 HKDC1 HLA-DMA HLCS HLTF HMBS HMGN4 HNF1B HOMER1 HOMER2 HOXA10 HOXB2 HOXB5 HOXB9 HOXC10 HOXC5 HOXC6 HOXC8 HOXC9 HOXD10 HOXD11 HPGD HS3ST3A1 HS3ST3B1 HSBP1 HSD17B11 HSD17B4 HSD3B7 HSPA12A HSPA2 HSPB8 HTRA1 HTT HYKK IAH1 IARS1 IBTK IFI27L2 IFIT1 IFIT5 IFITM1 IFITM10 IFNE IFT22 IFT25 IFT54 IFT57 IFT80 IFT81 IGF1R IGF2 IGF2BP2 IGF2R IGFBP2 IGFBP5 IGFBP6 IGFBP7 IKBKE IKZF2 IL10RB IL15 IL17RD IL18 IL1R1 IL1RAP IL2RB IL32 ILK INHBA INPP5B INPPL1 INS-IGF2 INSIG1 INTS6 INTU IQCE IRF2BPL IRF9 IRS1 IRX3 ITCH ITFG1 ITGA11 ITGA3 ITGA4 ITGAV ITGB1 ITGB3 ITGB5 ITGB6 ITGB8 ITM2C JAK2 JAKMIP2 JARID2 JDP2 JKAMP JRKL KANK2 KATNAL1 KCNH1 KCNIP3 KCNJ15 KCNJ16 KCNK1 KCNK3 KCNMA1 KCNQ5 KCNS3 KCNT2 KCTD1 KCTD11 KCTD14 KCTD18 KCTD3 KDELR3 KDM5B KDM5C KDM6A KDSR KIAA0319L KIAA0513 KIAA0825 KIF21A KIF26B KIF5A KIFAP3 KIRREL1 KIZ KLC1 KLF10 KLF5 KLHDC1 KLHL27 KLHL5 KLHL7 KLRC4-KLRK1 KRCC1 KRT19 KRT8 KRT81 KTN1 KYAT1 KYAT3 LACC1 LACTB2 LAD1 LAMA1 LAMC1 LAMC2 LANCL1 LAPTM4A LAPTM4B LARGE1 LARP6 LARS2 LASP1 LCMT2 LCP1 LDLR LEPROTL1 LETMD1 LFNG LGALS1 LGALS3 LGALS3BP LGR4 LHX1 LIAS LIF LIMK1 LIN7C LINGO2 LIPA LITAF LMCD1 LMF2 LMLN LMO4 LMO7 LNPEP LNPK LONP2 LONRF1 LOXL1 LOXL3 LOXL4 LPAR1 LPCAT3 LPIN3 LPP LRATD1 LRFN5 LRP1 LRP10 LRP12 LRP4 LRRC17 LRRC23 LRRC42 LRRC61 LRRCC1 LRRN4 LSAMP LSM1 LSP1 LSR LTBP1 LTBP4 LTN1 LUM LURAP1L LYPD1 MACIR MACROH2A1 MACROH2A2 MAGED1 MAGED4B MAGEF1 MAL2 MALSU1 MALT1 MAML2 MAOB MAP2K4 MAP3K14 MAP3K2 MAP3K20 MAP3K4 MAP3K5 MAP3K6 MAP3K7 MAP3K9 MAP9 MAPDA MAPK10 MAPK13 MAPK6 MAPK8IP1 MAPKAPK3 MBD5 MBOAT1 MBOAT2 MBTPS2 MC1R MCCC2 MCM8 MCTP2 MDFIC MDH1 MEA1 MEAK7 MECR MED13 MED7 MEGF10 MEIS2 METAP1 METTL22 METTL23 METTL6 MFAP2 MFF MFGE8 MFSD12 MGMT MICA MICAL1 MICAL2 MICU3 MID1IP1 MIER3 MIF MIOS MITF MLEC MLF1 MLF2 MLH1 MLLT11 MLLT3 MLPH MLXIP MMAA MMUT MN1 MNS1 MOCOS MOK MON2 MORC4 MORF4L2 MORN2 MOXD1 MPC2 MPPE1 MRC2 MRPL20 MRPL28 MRPL3 MRPL33 MRPL40 MRPS33 MRPS6 MRTFA MSLN MSRB1 MSRB2 MT1F MT1G MT1M MT1X MTAP MTCL3 MTF1 MTFR1L MTHFS MTSS2 MTX3 MVP MXRA7 MXRA8 MYBL1 MYH9 MYL11 MYL6 MYL9 MYLK MYO9A MYRF MYSM1 MZT2A N4BP1 NACC2 NAPB NARS1 NAT14 NBEAL1 NBL1 NBN NBPF1 NBPF11 NBPF14 NBPF15 NBPF3 NBPF9 NCAM1 NCF2 NCK2 NCOA2 NCOA3 NCOR2 NCS1 NDFIP2 NDUFA12 NDUFS1 NECTIN2 NECTIN3 NEGR1 NEK1 NEK4 NEK6 NEMP2 NENF NEO1 NETO2 NEU3 NEXN NF1 NFKB2 NFKBID NFKBIZ NFS1 NHLRC3 NHS NIBAN1 NIBAN2 NIF3L1 NIPAL1 NIPAL3 NIPAL4 NIPSNAP1 NIT1 NIT2 NKAIN4 NME2 NME7 NMI NNAT NNMT NOTCH2 NPR2 NPRL2 NPTN NPY1R NR2C1 NR2F1 NRBP2 NRDC NREP NRG3 NRK NRXN3 NSMCE1 NSUN5 NSUN6 NSUN7 NT5DC1 NTNG1 NUAK2 NUDT11 NUDT12 NUDT9 NUFIP2 NUTF2 NXPE3 NXT2 OCIAD1 OCIAD2 OGFRL1 OLAH OLFML2B OLFML3 OMA1 OPLAH OPN3 OPTN OR2A4 ORAI3 ORC3 ORMDL2 OSBPL2 OSBPL5 OSBPL6 OSBPL8 OSGEPL1 OSMR OSR2 OXR1 OXSR1 P2RX5 P3H2 P4HA2 PAAF1 PABPC1L PACS1 PACSIN2 PADI2 PAG1 PAK1 PAK3 PALLD PAN2 PAPLN PAQR5 PARD3 PARD6B PARG PARK7 PARP11 PARP3 PARP6 PARP8 PATJ PAX2 PAX8 PBLD PCBP4 PCDH18 PCED1A PCID2 PCK2 PCLO PCNX1 PCNX2 PCNX4 PCYOX1 PDE1A PDE6D PDGFC PDGFRB PDHB PDHX PDLIM2 PDLIM7 PDP2 PDPN PDPR PDXK PDZK1IP1 PECR PEG10 PEX11B PEX19 PEX2 PEX6 PEX7 PFKFB2 PFKFB4 PFN2 PGM1 PGRMC1 PGRMC2 PHC1 PHC2 PHC3 PHKA2 PHKG2 PHLDA1 PHLDA2 PHLDA3 PHLPP2 PHYH PHYHD1 PI4K2A PICALM PID1 PIGG PIGK PIGO PIGV PIGX PIK3C3 PIK3CD PIK3R2 PIK3R4 PIKFYVE PILRA PIM1 PIM2 PINK1 PIP4K2C PIP4P2 PITPNM1 PKD2 PKM PLAAT4 PLAT PLAU PLBD1 PLCB4 PLCD1 PLCE1 PLEC PLEK2 PLEKHA2 PLEKHA5 PLEKHA7 PLEKHG2 PLEKHG3 PLEKHH2 PLEKHJ1 PLGRKT PLIN2 PLIN3 PLPPR4 PLXDC2 PLXNA1 PLXNA3 PLXNB1 PLXNB2 PMAIP1 PMEPA1 PMM1 PMPCB PNISR PNMA8A PNPLA3 PNPLA4 POC5 POGLUT2 POGLUT3 POLD4 POLE4 POLR1E POLR2L POMGNT1 PON2 POP5 POPDC1 POPDC3 POR PORCN PPA2 PPARD PPARG PPIL3 PPIP5K2 PPM1A PPM1B PPM1K PPME1 PPP1CB PPP1R14A PPP1R26 PPP1R2C PPP1R3C PPP2R5C PPP3CA PPP3CB PRDM5 PRICKLE2 PRIMPOL PRKAB1 PRKAB2 PRKAG1 PRKCA PRKCI PRKCZ PRKG2 PRKRA PRMT3 PRMT9 PROS1 PROSER3 PRPF4 PRPS2 PRR16 PRR7 PRUNE1 PSD3 PSEN1 PSMD2 PTAR1 PTCD2 PTEN PTER PTGER2 PTGR2 PTK7 PTPA PTPDC1 PTPN13 PTPN21 PTPN3 PTPN6 PTPN9 PTPRJ PTPRM PTPRN2 PTPRS PTPRU PURA PXMP2 PXMP4 PYGB PYROXD2 QPRT RAB11FIP1 RAB11FIP2 RAB1A RAB27B RAB34 RAB3GAP2 RABGEF1 RABL2B RAD17 RAD23B RAD50 RAD54B RAP1GDS1 RARS1 RARS2 RASSF4 RASSF5 RBBP8 RBBP9 RBKS RBM24 RBM41 RBM47 RBP1 RBPJ RBPMS RCAN3 RCN2 RCOR3 RDH11 RDH14 REC8 REEP2 REEP3 RERG RETREG1 REXO2 RFFL RFNG RGS10 RGS4 RHBDD1 RHEX RHOQ RHPN2 RIC1 RIC8A RIN1 RING1 RIPK2 RMC1 RMDN1 RMND1 RNASEH2A RNASEL RNASET2 RNF128 RNF135 RNF145 RNF150 RNF207 RNFT1 RNGTT RNLS RNPEP ROBO1 ROR1 RORB RPF2 RPGRIP1L RPL22L1 RPL8 RPP38 RPS27 RPS4X RPS6KA6 RRAGA RRN3 RSPH3 RSRC1 RSRP1 RTKN RTL6 RTN4IP1 RUFY2 RUFY3 RUNX1 RUNX2 RUSC1 RWDD2A RXYLT1 RYK S100A10 S100A11 S100A3 S100PBP SACK1B SALL1 SART1 SATB1 SATB2 SBF1 SBNO2 SCARB2 SCD SCFD1 SCG5 SCNN1A SCYL3 SDC1 SDC2 SDC3 SDC4 SDK1 SEC11A SEC14L2 SEC23A SEC23B SEC61A2 SECTM1 SEL1L SELENOI SEMA3A SEMA3C SEMA4B SEMA4C SEMA4F SEMA5A SEMA7A SENP8 SERINC1 SERINC2 SERINC5 SERP2 SERPINA1 SERPINB7 SERPINE2 SERPINF1 SETD4 SETDB2 SEZ6L2 SFMBT2 SFRP1 SFT2D1 SGCB SGCE SGK2 SGPL1 SGPP1 SGPP2 SH3BP1 SH3KBP1 SH3PXD2A SH3RF2 SHANK2 SHC3 SHC4 SHH SHLD2 SHPRH SIK1 SIKE1 SIPA1L1 SIX2 SKP1 SLAIN2 SLC12A4 SLC15A4 SLC16A2 SLC16A3 SLC16A4 SLC1A4 SLC20A1 SLC22A17 SLC22A3 SLC24A1 SLC25A1 SLC25A16 SLC25A46 SLC26A2 SLC26A6 SLC2A1 SLC2A10 SLC2A12 SLC2A6 SLC30A4 SLC30A6 SLC30A9 SLC33A2 SLC35B2 SLC35B3 SLC35D1 SLC35D4 SLC35F5 SLC36A4 SLC38A6 SLC39A6 SLC39A8 SLC39A9 SLC45A1 SLC46A3 SLC4A4 SLC5A3 SLC67A1 SLC6A6 SLC6A9 SLC71A1 SLC7A5 SLC9D1 SLCO3A1 SLF1 SLFN5 SLIT3 SMAD4 SMARCA1 SMARCD3 SMC1A SMC5 SMIM14 SMIM19 SMIM20 SMIM3 SMO SMOX SMPD2 SMUG1 SMYD2 SNAI2 SNRNP27 SNRPN SNX10 SNX14 SNX24 SNX25 SNX27 SNX30 SNX33 SNX7 SNX8 SOCS2 SOCS5 SOCS6 SOCS7 SORL1 SORT1 SOS2 SOWAHC SOX11 SOX5 SOX9 SP110 SPA17 SPACA6 SPAG16 SPAG7 SPATA18 SPATA6 SPATS2L SPCS1 SPECC1 SPEG SPG11 SPICE1 SPIDR SPIN1 SPIN3 SPINT1 SPINT2 SPMIP4 SPP1 SPRED1 SPRED2 SPTBN2 SPTLC3 SQOR SRA1 SRGAP1 SRP54 SS18 SSBP2 SSH3 SSPN STAM2 STAMBP STAMBPL1 STAP2 STARD10 STBD1 STC1 STEAP3 STK17A STK17B STK3 STK36 STK38 STK38L STK39 STK4 STMN3 STN1 STPG1 STRADB STRAP STRN3 STT3B STXBP5 SUCLA2 SUCLG2 SUCNR1 SUCO SUGCT SUGP2 SUMF2 SUPT3H SV2A SWI5 SYAP1 SYDE1 SYDE2 SYK SYNC SYT13 SYT14 TAB2 TADA3 TAF12 TAF1A TAF9B TAGLN TAGLN3 TANC2 TANGO6 TAPBP TARS1 TARS2 TAS2R43 TAX1BP3 TBC1D10A TBC1D19 TBC1D2 TBC1D31 TBC1D32 TBL2 TBX19 TCEA3 TCEAL8 TCF21 TCP11L1 TCTN1 TCTN2 TDP2 TEAD1 TEAD3 TECR TEF TENM3 TENM4 TENT2 TERF1 TES TESK1 TET1 TFAP2A TFAP2B TFB1M TFCP2L1 TFDP2 TFE3 TFEB TGFA TGFB1I1 TGFB2 TGFBI TGFBR1 TGIF1 THAP5 THAP6 THBS3 THG1L THSD4 THUMPD3 THY1 TIAM1 TIGD5 TIMMDC1 TIMP1 TINAG TK2 TKFC TLCD1 TLN2 TLR2 TM4SF19 TMCO1 TMED7 TMEM106B TMEM116 TMEM117 TMEM120B TMEM128 TMEM129 TMEM132A TMEM14A TMEM14B TMEM14C TMEM154 TMEM158 TMEM161B TMEM167B TMEM169 TMEM17 TMEM179B TMEM185A TMEM245 TMEM254 TMEM256 TMEM263 TMEM41B TMEM45A TMEM53 TMEM54 TMEM60 TMEM67 TMEM68 TMEM8B TMEM92 TMOD2 TMSB15A TMTC1 TMX4 TNC TNFAIP2 TNFAIP3 TNFAIP8 TNFRSF11B TNFRSF12A TNFRSF1A TNFRSF6B TNFSF10 TNFSF13B TNIP1 TNKS TNPO2 TNS1 TNS3 TOB1 TOM1L1 TPBG TPCN1 TPD52L1 TPM1 TPM2 TPP1 TPRA1 TRAF3IP2 TRAF4 TRAM1 TRAPPC10 TRAPPC11 TRAPPC12 TRERF1 TRHDE TRIB2 TRIM2 TRIM23 TRIM32 TRIM38 TRIM4 TRIM52 TRIM56 TRIT1 TRMT11 TRNP1 TRNT1 TRO TRPC1 TRPC4 TRPS1 TRPT1 TRPV2 TSC22D3 TSEN2 TSG101 TSGA13 TSHZ3 TSLIG2 TSLIG3A TSNAX TSPAN31 TSPYL1 TSPYL5 TTC12 TTC19 TTC23 TTC3 TTC31 TTC39B TTC39C TTC8 TTLL7 TTPAL TUBA1A TUBG2 TUBGCP2 TUSC3 TWF2 TWIST2 TXLNG TXNDC12 TXNDC15 TXNIP TXNRD3 UBA1 UBA6 UBAP1 UBASH3B UBE2Q2 UBLCP1 UBQLN2 UBR3 UBXN6 UBXN7 UCHL1 UCN2 UEVLD UFL1 UGCG UGDH UGGT2 UGP2 UGT2B11 UGT2B7 UGT8 UHMK1 ULBP2 ULK2 UNC93B1 UPK1B UQCR10 UQCRC1 UQCRH UQCRHL UQCRQ URI1 UROS USP11 USP22 USP24 USP33 USP40 USP45 USP46 USP54 USP9X UST VAMP1 VASN VCAM1 VCAN VCL VEGFA VMP1 VPS13B VPS25 VPS39 VPS54 VWA8 VWDE WASHC1 WASHC3 WBP1 WDFY2 WDPCP WDR41 WDR45 WDR54 WDR81 WDR91 WNK3 WNK4 WNT5A WNT5B WNT7B WSB2 WT1 WWC1 XIAP XPOT XRRA1 YAE1 YAP1 YPEL5 YTHDF3 ZBED11 ZBED8L ZBTB1 ZBTB25 ZBTB26 ZBTB37 ZBTB41 ZBTB43 ZC2HC1A ZC3H12A ZC3H6 ZCCHC24 ZDBF2 ZDHHC12 ZDHHC4 ZDHHC7 ZFAND6 ZFHX4 ZFP28 ZFP36L1 ZFP69B ZFX ZHX3 ZKSCAN3 ZKSCAN7 ZMAT3 ZMYM2 ZNF107 ZNF135 ZNF136 ZNF138 ZNF155 ZNF160 ZNF18 ZNF189 ZNF208 ZNF217 ZNF229 ZNF239 ZNF248 ZNF250 ZNF251 ZNF253 ZNF254 ZNF257 ZNF264 ZNF273 ZNF275 ZNF320 ZNF322 ZNF334 ZNF34 ZNF382 ZNF391 ZNF410 ZNF417 ZNF429 ZNF43 ZNF430 ZNF431 ZNF439 ZNF445 ZNF451 ZNF460 ZNF462 ZNF470 ZNF486 ZNF487 ZNF492 ZNF493 ZNF503 ZNF506 ZNF514 ZNF516 ZNF519 ZNF528 ZNF548 ZNF585A ZNF585B ZNF594 ZNF600 ZNF605 ZNF607 ZNF622 ZNF623 ZNF626 ZNF627 ZNF630 ZNF655 ZNF66 ZNF675 ZNF680 ZNF681 ZNF699 ZNF7 ZNF703 ZNF708 ZNF718 ZNF721 ZNF730 ZNF737 ZNF738 ZNF770 ZNF780A ZNF793 ZNF805 ZNF836 ZNF846 ZNF880 ZNF90 ZNF91 ZNF98 ZRANB3 ZSCAN12 ZSCAN23 ZSCAN29

Column: 13287_2017_582_MOESM5_ESM.xlsx-Enriched_in_CB-Endos-Symbol
Genes (1839): A2M AAK1 ABCA3 ABCA6 ABCC2 ABCE1 ABCF1 ABCG2 ABHD17A ABHD17C ABHD5 ABI3 ABL2 ABLIM1 ABRACL ABT1 ACADM ACE ACOT11 ACP5 ACRBP ACSL5 ACVRL1 ADAM15 ADAM17 ADAM23 ADAMTS18 ADAMTS4 ADAMTS9 ADAMTSL1 ADAT2 ADCK2 ADCY4 ADGRF5 ADGRG1 ADGRG6 ADGRL4 ADORA2A ADRM1 ADSL ADSS2 AFAP1 AFAP1L1 AFF1 AFG3L2 AGAP3 AGFG2 AGMO AGO2 AGPAT5 AGPS AHNAK2 AKAP1 ALDH1A1 ALDH1A2 ALG13 ALKBH8 ALPK3 ALX1 AMOTL2 AMPH AMZ1 ANAPC1 ANG ANGPT2 ANGPTL2 ANKRD1 ANKRD11 ANKRD12 ANKRD33 ANKRD36C ANKRD50 ANKRD55 ANO10 ANO2 ANO6 ANP32B ANPEP AP1AR AP1B1 AP1M1 AP3M1 AP3M2 AP5Z1 APEX2 APH1A APIP APLN APLP2 APOA4 APOB APOD APOL3 APP AQP1 AR ARAP3 ARF1 ARFGEF2 ARFGEF3 ARG2 ARHGAP17 ARHGAP21 ARHGAP23 ARHGAP24 ARHGAP26 ARHGAP27 ARHGAP31 ARHGAP4 ARHGDIA ARHGDIB ARHGEF15 ARHGEF7 ARID3B ARL2BP ARL8B ARMC6 ARPC5L ARRB1 ARRB2 ARSG ART4 ASB9 ASRGL1 ATF5 ATF6 ATG3 ATG4A ATOSA ATP11A ATP11C ATP1B3 ATP5MC2 ATP5PO ATP6V0A2 ATP6V0B ATP6V0D1 ATP6V0E1 ATP6V1C1 ATP8B2 ATP9A ATPAF2 B3GLCT B4GALT5 B4GALT6 BACE2 BAG1 BAG3 BAG6 BAGE3 BCAP29 BCAP31 BCAR1 BCAS4 BCAT1 BCAT2 BCL10 BCL6B BCL7A BCR BFAR BGN BID BIRC5 BLCAP BLMH BMP4 BMP6 BMPR2 BMX BNIP1 BNIP2 BNIP3 BOD1 BOP1 BORCS7 BPGM BPIFA1 BRPF1 BTBD10 BTBD6 BTG1 BUB3 BUD13 BYSL BZW2 C15orf61 C1GALT1C1 C1QBP C1orf115 C1orf162 C1orf54 C2CD4B C4orf46 C6orf136 C8orf58 CA8 CABLES1 CACHD1 CADPS2 CALCRL CALHM2 CALHM5 CALM3 CALML4 CAMKK2 CAMSAP2 CANX CAPN13 CAPNS2 CAPZA2 CARD16 CARD6 CARD8 CASP10 CASP12 CASP3 CASP7 CAV1 CAV2 CAVIN1 CAVIN2 CAVIN3 CAVIN4 CBL CBLL1 CCAR2 CCDC12 CCDC28A CCDC69 CCDC85A CCDC85B CCDC86 CCDC88C CCL14 CCM2L CCN2 CCND1 CCNE2 CCNJ CCNY CCNYL1 CCRL2 CCZ1B CD109 CD163L1 CD320 CD34 CD46 CD55 CD59 CD9 CD93 CD99 CDC123 CDC23 CDC25A CDC34 CDC37 CDC42 CDC42BPA CDC42EP2 CDC42EP5 CDC45 CDC6 CDCA4 CDCA5 CDCA7L CDH5 CDK17 CDK4 CDKN2C CDYL2 CEACAM1 CEBPG CENPN CENPO CEP170 CERK CETP CFAP141 CFAP20 CFAP54 CFAP77 CFLAR CGNL1 CHD1 CHD7 CHIC2 CHKA CHN2 CHRFAM7A CHST1 CHST12 CHST7 CIAO2A CIAPIN1 CIDEB CISD1 CLCN4 CLCN7 CLDN3 CLDN5 CLEC12B CLEC14A CLEC1A CLEC2B CLIP1 CLMB CLN6 CLRN2 CLTA CLTB CLU CLUH CMAS CMC2 CMIP CMSS1 CMTM7 CMTM8 CNOT6L CNRIP1 CNST COA7 COIL COL13A1 COL27A1 COLEC12 COMMD10 COPS4 COPS5 CORO7 COX14 COX5A COX6B2 COX7A1 COX7B CPA3 CPEB3 CPNE2 CPNE5 CPPED1 CPSF1 CPT1A CRACR2A CRIM1 CRIP2 CRTAC1 CRY1 CS CSF2RB CSK CSN3 CSNK2A2 CSRP1 CST4 CSTB CTBP2 CTDNEP1 CTNNBIP1 CTNND1 CTNS CTSS CTU2 CXCL16 CXCR4 CYB561 CYB5D1 CYB5R5 CYP1A1 CYP4X1 CYRIA CYSTM1 CYYR1 DAB2 DACH1 DAGLB DAZAP2 DBNDD1 DCAF1 DCAF12L1 DCAF5 DCD DCHS1 DCP1A DCPS DCUN1D3 DDAH1 DDI2 DDX19B DDX28 DDX39A DDX3Y DDX5 DDX52 DEF8 DELE1 DENND11 DEPP1 DFFB DGKE DGKZ DHH DHX29 DHX33 DHX37 DIAPH1 DIAPH2 DIPK1B DIPK2A DIPK2B DKC1 DLC1 DLL4 DMAC2 DMRTA1 DMTN DNAAF5 DNAH8 DNAJA4 DNAJC2 DNAJC3 DNAJC5 DNMBP DNMT1 DNTTIP2 DOCK4 DOCK6 DOCK8 DOCK9 DOK5 DPYSL4 DSN1 DTYMK DUSP14 DUSP22 DUSP23 DUSP7 DYRK4 DYSF E2F4 E2F7 E2F8 EAF1 ECD ECE1 EDN1 EDNRB EEF1A1 EEF1E1 EEF2K EEIG1 EFCAB14 EFEMP1 EFNA1 EFNB1 EFTUD2 EGFL7 EHD4 EHMT1 EI24 EID3 EIF1AY EIF1B EIF2A EIF2B2 EIF2D EIF3D EIF3J EIF4A2 EIF4EBP1 EIF4G2 EIF5 EIF5B ELAPOR1 ELAPOR2 ELF1 ELK4 ELMO1 EMCN EML1 EMP1 ENG ENOPH1 ENTPD1 ENTREP1 EOGT EOLA2 EPB41L3 EPHA2 EPHA4 EPHB4 EPHX4 ERAL1 ERC2 ERG ERV3-1 ESAM ESM1 ETS2 EVA1C EVI2B EVL EXOC3L1 EXOC6 EXOC6B EYA3 EYS F11R FABP4 FABP5 FADS3 FAHD1 FAM107A FAM107B FAM124A FAM124B FAM167B FAM171A1 FAM171B FAM174A FAM174B FAM241A FAM32A FAM43A FAM78A FAM89A FAM89B FAM90A1 FANCM FAR2 FARSA FAT4 FBLIM1 FBP1 FBXL13 FBXL7 FBXO10 FBXO11 FBXO45 FBXW10B FCGR2A FCGR3A FCGRT FCHO2 FERMT3 FES FGD5 FGF16 FGF17 FHL3 FHOD1 FIGNL1 FILIP1 FIS1 FKBP1A FKBP1C FLCN FLG2 FLI1 FLNB FLRT1 FLT1 FLT4 FMNL3 FNTA FOXA1 FOXJ3 FOXN3 FOXO1 FRMD4A FRMD4B FRMD8 FRYL FST FURIN FUT8 FXN FXYD5 FYCO1 FYN FZD4 G3BP2 GAB1 GAB2 GABBR2 GABPA GABPB1 GALNT1 GALNT6 GASK1B GATA2 GATA3 GATAD2A GBA2 GBE1 GBP2 GBP4 GBP7 GCFC2 GCLC GCNT2 GCOM1 GDF15 GDF3 GDI2 GDPD5 GEMIN4 GEMIN5 GEMIN7 GFM1 GFOD1 GFOD2 GGT5 GIMAP1 GIMAP1-GIMAP5 GIMAP2 GIMAP4 GIMAP6 GIMAP7 GIMAP8 GINS3 GIPC2 GIT1 GJA4 GLCE GLTP GLUD1 GMEB2 GMFG GMPR GNA11 GNA14 GNA15 GNAQ GNG11 GNG5 GNG5B GNGT2 GNL3 GNPDA1 GORASP1 GOSR2 GOT2 GP6 GPATCH3 GPATCH4 GPC2 GPD2 GPI GPN3 GPR146 GPR4 GPSM3 GPX1 GPX4 GRAMD1C GRAP GRAPL GRB10 GRK2 GRK5 GRN GRPEL2 GRWD1 GSDMC GSTT2 GTPBP3 GUCD1 GUF1 GYG1 H1-0 H2AC15 H4C4 HACL1 HACL2 HAPLN3 HASPIN HAUS2 HBP1 HCFC1 HCLS1 HDAC7 HEATR1 HEBP2 HECA HECTD1 HECW2 HERC1 HHEX HHIPL1 HID1 HIP1R HIPK3 HIVEP1 HLA-DPA1 HLA-DPB1 HLA-DQA2 HLX HMOX1 HNRNPC HOMER3 HOPX HOXD1 HPDL HPSE HS3ST1 HSD17B2 HSF1 HSP90AB1 HSPA4L HSPA9 HSPB1 HSPG2 HTR1B HTR2B HUS1 HYAL2 ICA1 ICAM2 IER2 IFI16 IFITM2 IFNAR2 IFRD2 IGF2BP1 IGF2BP3 IGSF9B IK IL15RA IL18R1 IL33R IL3RA IMPG2 INKA1 INKA2 INO80 INPP1 INPP5D INPP5K INSIG2 INTS15 INTS5 IPMK IPO11 IPO7 IQCB1 IRF6 ISG20L2 ITGA6 ITPKB ITPR1 ITPR3 ITSN2 JADE3 JAG2 JAK1 JAM3 JMJD1C JMY JOSD1 JTB KARS1 KAT6A KAT7 KCNC4 KCNJ2 KCNN3 KCTD12 KCTD15 KDM2B KDM5D KDM8 KDR KHDRBS1 KIAA0040 KIAA1549 KIAA1671 KIF13A KIF13B KIF1C KIF9 KIT KLF3 KLF6 KLHL24 KLHL3 KLHL6 KLK11 KLK14 KLRG1 KPNA1 KPNA3 KRTAP19-5 KRTAP4-4 KXD1 L3MBTL2 L3MBTL3 LAMB3 LAMP3 LAP3 LAPTM5 LATS2 LDB2 LDLRAD3 LDLRAP1 LEFTY1 LGALS13 LGALS7B LGALS9B LGALS9C LHX6 LIMCH1 LIMK2 LIMS2 LIPG LNX2 LPAR6 LPCAT2 LRCH1 LRIG1 LRMDA LRP5 LRPAP1 LRPPRC LRRC1 LRRC32 LRRC37B LRRC57 LRRC70 LRRC8A LRRC8B LRRC8C LRRFIP1 LRRFIP2 LSG1 LSM14B LSM5 LTB4R LTF LTV1 LUZP1 LY6G5B LY6G5C LY6K LY75 LY96 LYAR LYL1 LYN LYRM1 LYRM2 LYVE1 MACF1 MAFF MAFG MAGI1 MAGOH MALL MAML3 MAN1C1 MANSC1 MAP1B MAP1S MAP3K11 MAP3K3 MAP4K2 MAPK14 MAPK3 MAPKBP1 MAPRE2 MAST4 MAX MBD2 MBNL1 MBNL2 MCAM MCM10 MCOLN1 MCTP1 MDK MDN1 ME3 MECOM MED24 MED28 MED6 MEF2C MEF2D MEOX2 MERTK METAP2 METTL1 METTL16 METTL18 METTL8 MFNG MFRP MGARP MGAT4A MGAT5 MGP MID1 MIDEAS MIER1 MLIP MLKL MMP1 MMP10 MMP2 MMRN1 MMRN2 MOB2 MON1A MOV10L1 MPDU1 MPP1 MPZL2 MPZL3 MRAP2 MREG MRGBP MRGPRE MRGPRX4 MROH1 MRPL1 MRPL22 MRPS2 MRRF MRTO4 MS4A6A MSL3 MSN MT-CYB MT-ND2 MTFP1 MTM1 MTMR10 MTMR12 MTSS1 MTUS1 MYCBP2 MYCT1 MYEOV MYLIP MYO10 MYO1D MYO5A MYO5C MYO6 MYRIP MYT1 N4BP3 NAA15 NAA16 NAA50 NADSYN1 NAF1 NAGPA NAPA NARF NAT10 NBEAL2 NCAPD3 NCOA7 NDUFAB1 NDUFAF4 NDUFC1 NDUFV2 NEB NEDD9 NEIL1 NEK3 NES NFATC1 NFATC2 NFIA NFIB NFRKB NHP2 NHSL1 NHSL2 NINJ1 NIP7 NLE1 NLGN1 NLGN4Y NLK NLN NMT2 NOC4L NOD1 NOL11 NOL12 NOL4L NOL6 NOL8 NOM1 NONO NOP10 NOP14 NOP16 NOS3 NOTCH1 NOTCH4 NOVA2 NOX4 NPAS2 NPAT NPDC1 NPFF NQO1 NR1D2 NR3C2 NR5A2 NRARP NRCAM NRG1 NRIP3 NRL NRN1 NRP2 NRROS NSFL1C NSUN2 NT5C3A NTAN1 NUCLEOLIN NUDCD2 NUDCD3 NUDT13 NUDT14 NUDT2 NUMB NUP214 NUP35 NUP50 NUP62 NUP88 NUP98 OBI1 ODC1 ODF2L OR10H5 OR10K1 OR10W1 OR1D5 OR4Q3 OR51T1 OR6A2 OR8U3 ORAI1 ORAI2 ORC5 ORM2 OSBP2 OSGIN1 OSTF1 OXA1L P2RX4 P2RX7 P2RY2 PA2G4 PABPC4 PAK1IP1 PALD1 PALMD PANK2 PARD3B PARP12 PARP15 PARVB PCDH1 PCDH10 PCDH12 PCDH17 PCF11 PCGF2 PCGF3 PCP4L1 PDCD2L PDCL3 PDE2A PDE4B PDE7B PDGFB PDGFRL PDK1 PDP1 PEA15 PEAK1 PEAR1 PECAM1 PEDS1-UBE2V1 PELI1 PEPD PER2 PES1 PFAS PFKL PGAP6 PGF PGM2 PHACTR1 PHACTR2 PHETA2 PHF5A PIEZO1 PIGW PIGY PIK3C2A PIK3C2B PIK3CG PIM3 PIP4K2A PIR PITPNA PITPNB PITPNM2 PKD1L1 PKHD1L1 PKIG PKN1 PKN3 PLAC8 PLAGL1 PLCB1 PLCB2 PLCG2 PLCL2 PLD1 PLEKHA6 PLEKHG1 PLPP2 PLPP3 PLS3 PLVAP PLXNA2 PLXNA4 PLXND1 PMP22 PNP PNPT1 POC1B POFUT4 POLA1 POLR1A POLR1G POLR2B POLR2H POLR2J2 POLR3G POLR3H POM121 POM121C POMZP3 PPM1D PPM1F PPM1G PPP1R13B PPP1R14D PPP1R15A PPP1R15B PPP1R16B PPP1R18 PPP1R3B PPP2R2A PPP2R3C PPP2R5A PPP3CC PPP3R1 PPP4C PPP5C PPP6C PPT1 PPTC7 PRAG1 PRCP PRELID1 PREX1 PREX2 PRKACB PRKAR2A PRKAR2B PRKCH PRKD2 PRKD3 PRMT2IP PROCR PRPF19 PRPF3 PRPF31 PRPF8 PRRC2C PRRG1 PRSS23 PRTFDC1 PRUNE2 PRXL2A PRXL2B PSEN2 PSMA3 PSMA7 PSMB2 PSMB7 PSMD10 PSMD11 PSMD13 PTBP1 PTDSS1 PTP4A3 PTPN12 PTPN7 PTPRB PTPRE PTRH2 PTRHD1 PTTG1IP PUS7 PWP1 PXDC1 PXN QKI QPCT QRSL1 QSOX1 QTRT2 RAB11A RAB11FIP5 RAB12 RAB15 RAB1B RAB30 RAB33B RAB35 RAB3IL1 RAB3IP RAB5C RAB8B RABGGTB RAC2 RAD23A RAD51AP1 RAD54L2 RAET1G RALA RALB RALBP1 RALGAPA2 RALGDS RALY RAMP2 RANGRF RAP2A RAP2B RAPGEF1 RAPGEF2 RAPGEF3 RAPGEF4 RAPGEF5 RAPGEFL1 RAPH1 RARA RASA2 RASA3 RASAL3 RASGRP3 RASIP1 RASSF2 RASSF3 RAVER2 RBBP6 RBM14 RBM22 RBM28 RBMY1A1 RBMY1F RBSN RCBTB1 RCC1 RCC2 RCOR1 RDH13 RDX RELA RELL1 RELT RFC1 RFK RFTN2 RFXAP RGCC RGL1 RGS12 RGS19 RGS3 RGS5 RGS7BP RGS8 RHOB RHOG RHOH RHOJ RICTOR RILP RIMKLB RIN2 RIOK1 RIPK3 RIPOR1 RMDN3 RNASE1 RNF10 RNF122 RNF141 RNF144B RNF148 RNF149 RNF152 RNF168 RNF169 RNF181 RNF19B RNF41 RNF6 ROBO4 ROCK2 ROPN1L RORA RP2 RPGR RPIA RPL10 RPL13A RPL14 RPL15 RPL18A RPL27A RPLP1 RPP25 RPP40 RPS12 RPS21 RPS26 RPS27A RPS4Y1 RPS4Y2 RPS6KA2 RPS6KA3 RPSA RPTOR RPUSD1 RPUSD4 RRAGC RRP1 RRP15 RRP1B RRP9 RSAD1 RUNX1T1 RWDD1 S1PR1 S1PR4 SAMD5 SAMSN1 SAP130 SAP30 SARS2 SART1 SART3 SASH1 SBDS SCAF4 SCAMP2 SCAMP5 SCARB1 SCARF1 SCD5 SCHIP1 SCN5A SCN8A SCO1 SCPEP1 SDCBP SDCBP2 SDHA SDHD SEC14L1 SELENOH SELENON SELENOV SELENOW SELL SELP SEMA3F SEMA6B SEMA6C SEMA6D SENP2 SERPINB2 SERPINB8 SERPINB9 SERPINC1 SERPIND1 SETD3 SETD9 SF3A2 SF3A3 SFXN4 SGK3 SGSH SGTA SGTB SH2B3 SH2D3C SH2D4B SH3BGRL2 SH3BP5 SH3D19 SH3GL1 SH3GLB1 SH3TC1 SH3TC2 SHANK3 SHE SHISA3 SHROOM4 SIPA1 SIRPB2 SIRT2 SKA1 SLC12A1 SLC12A2 SLC12A7 SLC16A1 SLC18B1 SLC19A1 SLC23A2 SLC25A19 SLC25A30 SLC25A33 SLC25A5 SLC35E4 SLC35G2 SLC37A3 SLC38A5 SLC38A7 SLC3A2 SLC40A1 SLC43A2 SLC43A3 SLC44A2 SLC45A3 SLC47A1 SLC48A1 SLC4A7 SLC4A8 SLC5A4 SLC5A6 SLC61A1 SLC7A11 SLC7A6 SLC7A7 SLC9A1 SLC9A8 SLC9A9 SLC9B2 SMAD1 SMAGP SMAP1 SMG7 SMG8 SMIM12 SMNDC1 SMURF2 SMYD5 SNAP23 SNAPC2 SNCA SNCAIP SNCG SNN SNRK SNRNP200 SNRNP48 SNRPA SNRPE SNRPF SNTB2 SOBP SORBS2 SORD SOX13 SOX17 SOX18 SOX4 SOX7 SP100 SP8 SPAG11A SPATA13 SPATS2 SPEN SPIRE1 SPMIP11 SPNS2 SPR SPRY3 SPTA1 SPTBN5 SRFBP1 SRGAP2 SRGN SRP14 SRPK2 SRPX SRSF8 SSBP1 SSBP3 SSBP4 SSU72 ST3GAL6 ST6GAL1 ST6GALNAC3 ST6GALNAC4 ST7 ST8SIA4 STAB1 STAG2 STARD7 STARD8 STAT3 STAT5A STAT5B STEAP1 STEAP1B STIM1 STING1 STK10 STK25 STOM STRIP2 STRN STX11 STX12 STX3 STX6 STYK1 STYX SULT1B1 SUSD5 SUV39H1 SUZ12 SWAP70 SYNE3 SYNPO SYT4 SYTL4 TACC1 TACSTD2 TAF11 TAF1D TAF5L TAL1 TAMALIN TAMM41 TANC1 TAOK2 TAOK3 TAS2R19 TAS2R42 TBC1D13 TBC1D24 TBC1D30 TBC1D4 TBC1D8 TBC1D9 TBK1 TCAF2 TCERG1 TCF4 TCF7L1 TCN2 TDG TDRD10 TDRD9 TEAD4 TECPR1 TEK TESPA1 TEX2 TEX261 TEX44 TFAM TFAP4 TFDP1 TFEC TFF2 TFIP11 TGFB1 TGFB3 TGFBR3 TGFBRAP1 TGM2 THAP1 THAP12 THBD THBS1 THEM4 THOC1 THSD1 THSD7A THUMPD1 TIE1 TIMM22 TIMM8A TIMM8B TINAGL1 TIPE3 TLE2 TLL1 TLNRD1 TLR1 TM4SF1 TM4SF18 TM6SF1 TMC7 TMCC3 TMEFF1 TMEM109 TMEM123 TMEM126A TMEM131L TMEM140 TMEM144 TMEM170A TMEM171 TMEM201 TMEM204 TMEM255B TMEM33 TMEM35A TMEM38B TMEM39B TMEM47 TMEM65 TMEM70 TMEM71 TMEM88 TMEM91 TMSB4X TNFRSF10A TNFRSF10C TNFRSF11A TNFRSF14 TNFRSF1B TNFSF12 TNFSF18 TNFSF4 TNPO1 TOE1 TOMM40 TOMM40L TOP1MT TOR2A TP53 TP53I11 TPK1 TPM3 TPRG1L TPST2 TRAF7 TRAK1 TRAP1 TRAPPC5 TRIB1 TRIM25 TRIM26 TRIM47 TRIM5 TRIML2 TRMT10C TRMT2B TRPV4 TSEN54 TSFM TSPAN11 TSPAN12 TSPAN13 TSPAN14 TSPAN15 TSPAN18 TSPAN3 TSPAN6 TSPAN8 TSPO TTC21A TTC27 TTC28 TTC7B TTLL12 TTLL5 TUBA8 TUBGCP3 TUFM TULP4 TUSC2 TWSG1 TXN2 TXNL4A TXNRD2 TYW3 UAP1L1 UBA2 UBALD2 UBAP2L UBE2D2 UBE2E1 UBE2G2 UBE2J1 UBE2Q1 UBN1 UBXN8 UCHL5 UFD1 UIMC1 ULK3 UNC13B UNC45A UPF3A UPP1 URM1 UROD USP12 USP15 USP18 USP22 USP25 USP3 USP31 USP36 USP39 USP48 USP7 USP9Y UTP15 UTP20 UTP25 UTRN UTY UVRAG VAC14 VAMP5 VASH1 VAT1 VEPH1 VIPR1 VMA21 VOPP1 VPS18 VPS37B VPS41 VRK1 VRK2 VSIG1 VSIG8 VWF WARS2 WASF2 WASF3 WASHC4 WBP11 WBP1L WBP2 WDFY1 WDR36 WDR37 WDR43 WDR74 WFS1 WIPI2 WRNIP1 WSCD1 WWC3 WWP2 XKRX XPA XPO4 XPO5 YBX3 YDJC YES1 YPEL2 YRDC YTHDF1 YY1 ZBTB33 ZBTB34 ZBTB39 ZC3H15 ZC3H3 ZC3H8 ZCCHC2 ZDHHC13 ZDHHC14 ZDHHC21 ZDHHC23 ZDHHC6 ZEB1 ZFP36L2 ZFP91 ZFPM2 ZFY ZNF142 ZNF146 ZNF185 ZNF267 ZNF346 ZNF384 ZNF394 ZNF438 ZNF521 ZNF544 ZNF589 ZNF609 ZNF618 ZNF697 ZNF704 ZNF710 ZNF716 ZNF747 ZNF792 ZNFX1 ZNRF1 ZSCAN5A ZWILCH ZXDB ZZEF1
